Paper: PMC3072577
Gene lists read by software from the paper's tables and supplementary files (Rummagene). Names were converted to human gene symbols, whatever the organism studied; row order is not kept.

Column: v1.xml-Table_1-Gene
Genes (14): ANKRD1 CHRM2 DMD DSG2 LMNA MYH7 RBM20 SDHA TNNC1 TNNI3 TNNT2 TPM1 TTN UBR1
